Paper: PMC12802203
Source: Rummagene, which extracts columns of genes from supplementary tables. Genes are given as human symbols even where the study used another organism, and not in the table's order.

Column: 12931_2025_3433_MOESM1_ESM.pdf-1-Unnamed_0
Genes (5): SOCS1 SOCS2 SOCS3 STAT3 USP18

Column: 12931_2025_3433_MOESM7_ESM.xlsx-Supplementary_Table_S5_Ubiquit-Supplementary_Table_S6_Ubiquitin-related_genes
Genes (259): ADRM1 AMFR AREL1 ARIH1 ARIH2 ARK2C BAP1 BIRC2 BRCA1 BTRC CBL CBLB CDC34 COP1 CUL1 CUL2 CUL3 CUL4A CUL4B DDB1 DET1 DTL DTX1 DTX2 DTX3 DTX3L DTX4 ERCC8 FAU FBXW11 FBXW7 G2E3 GRN HACE1 HECTD1 HECTD2 HECTD3 HECTD4 HECW1 HECW2 HERC1 HERC2 HERC3 HERC4 HERC5 HERC6 HERPUD1 HUWE1 ISG15 ITCH LTN1 MAEA MARCHF6 MDM2 MIB1 MIB2 MUL1 NEDD4 NEDD4L NEDD8 NEURL1 NEURL1B NEURL3 NHLRC1 NPLOC4 NUB1 OTUB1 OTUB2 PELI1 PELI2 PELI3 PJA1 PJA2 PRKN PSMD2 PSMD4 RAD18 RBBP6 RBCK1 RBX1 RCHY1 RFFL RNF144A RNF168 RNF19A RNF20 RNF216 RNF31 RNF40 RNF5 RNF8 RPS27A SIAH1 SIAH2 SKP1 SKP2 SMURF1 SMURF2 SQSTM1 STUB1 SUMO1 SUMO2 SUMO3 SUMO4 SYVN1 TARDBP TMEM129 TMUB1 TOPORS TP53 TRAF2 TRAF6 TRIM21 TRIM25 TRIM32 TRIM63 TRIP12 UBA1 UBA2 UBA3 UBA5 UBA52 UBA6 UBA7 UBAP1 UBAP2 UBAP2L UBASH3B UBB UBC UBD UBE2A UBE2B UBE2C UBE2D1 UBE2D2 UBE2D3 UBE2D4 UBE2E1 UBE2E2 UBE2E3 UBE2F UBE2G1 UBE2G2 UBE2H UBE2I UBE2J1 UBE2J2 UBE2K UBE2L3 UBE2L5 UBE2L6 UBE2M UBE2N UBE2O UBE2Q1 UBE2Q2 UBE2QL1 UBE2R2 UBE2S UBE2T UBE2U UBE2V1 UBE2V2 UBE2W UBE2Z UBE3A UBE3B UBE3C UBE3D UBE4A UBE4B UBFD1 UBL4A UBL5 UBL7 UBQLN2 UBR1 UBR2 UBR3 UBR4 UBR5 UBR7 UBTD1 UCHL1 UCHL3 UCHL5 UFC1 UFD1 UFM1 UHRF1 UHRF2 UIMC1 USP1 USP10 USP11 USP12 USP13 USP14 USP15 USP16 USP17L2 USP17L24 USP17L25 USP17L26 USP17L27 USP17L28 USP17L29 USP17L30 USP18 USP19 USP2 USP20 USP21 USP22 USP24 USP25 USP26 USP27X USP28 USP29 USP3 USP30 USP31 USP32 USP33 USP34 USP35 USP36 USP37 USP38 USP39 USP4 USP40 USP42 USP43 USP44 USP45 USP46 USP47 USP48 USP49 USP5 USP50 USP51 USP53 USP54 USP6 USP7 USP8 USP9X USP9Y VCP VHL WWP1 WWP2 XIAP ZFP91 ZNF598

Column: 12931_2025_3433_MOESM12_ESM.xls-protein_class_Predicted-Supplementary_Table_S11_Genes_encoding_secreted_proteins
Genes (1526): A1BG A2M A2ML1 AADACL2 ABHD15 ABI3BP ACAN ACP7 ACR ACRBP ACRV1 ADA2 ADAMDEC1 ADAMTS1 ADAMTS10 ADAMTS12 ADAMTS13 ADAMTS14 ADAMTS15 ADAMTS16 ADAMTS17 ADAMTS18 ADAMTS19 ADAMTS2 ADAMTS20 ADAMTS3 ADAMTS5 ADAMTS6 ADAMTS7 ADAMTS8 ADAMTS9 ADAMTSL1 ADAMTSL2 ADAMTSL3 ADAMTSL4 ADAMTSL5 ADCK1 ADCYAP1 ADIPOQ ADM ADM2 ADM5 AEBP1 AFM AFP AGGF1 AGRN AGRP AGT AHSG AIMP1 AKR1B10 ALB ALKAL1 ALKAL2 AMBN AMBP AMELX AMELY AMH AMTN AMY1A AMY1B AMY1C AMY2A AMY2B ANG ANGPT1 ANGPT2 ANGPT4 ANGPTL1 ANGPTL2 ANGPTL3 ANGPTL4 ANGPTL5 ANGPTL6 ANGPTL7 ANGPTL8 ANKDD1A ANOS1 ANXA1 ANXA2 AOAH AOC1 AOC3 APCS APELA APLN APOA1 APOA2 APOA4 APOA5 APOB APOC1 APOC2 APOC3 APOC4 APOD APOE APOF APOH APOM ARSI ARSJ ARSK ART5 ARTN ASGR1 ASIP ASPN AVP AZGP1 AZU1 B2M B3GAT1 BCAN BCHE BGLAP BGN BMP1 BMP10 BMP15 BMP2 BMP3 BMP4 BMP5 BMP6 BMP7 BMP8A BMP8B BMPER BPI BPIFA1 BPIFA2 BPIFA3 BPIFB1 BPIFB2 BPIFB3 BPIFB4 BPIFB6 BPIFC BRINP2 BRINP3 BSPH1 BTBD17 BTD C10orf95 C14orf93 C15orf61 C16orf89 C17orf67 C18orf54 C1QA C1QBP C1QC C1QL1 C1QL2 C1QL3 C1QL4 C1QTNF1 C1QTNF12 C1QTNF2 C1QTNF3 C1QTNF4 C1QTNF5 C1QTNF6 C1QTNF7 C1QTNF8 C1QTNF9 C1QTNF9B C1RL C1S C1orf54 C1orf56 C2 C22orf15 C2orf66 C3 C4A C4B C4BPA C4BPB C5 C5orf46 C6 C6orf120 C6orf15 C6orf58 C7 C8A C8B C8G C9 CA10 CA11 CA6 CALCA CALCB CAMP CARTPT CBLIF CBLN1 CBLN2 CBLN3 CBLN4 CCBE1 CCDC126 CCDC134 CCDC3 CCDC80 CCER2 CCK CCL1 CCL11 CCL13 CCL14 CCL15 CCL16 CCL17 CCL18 CCL19 CCL2 CCL20 CCL21 CCL22 CCL23 CCL24 CCL25 CCL26 CCL27 CCL28 CCL3 CCL3L1 CCL4 CCL4L2 CCL8 CCN1 CCN2 CCN3 CCN4 CCN5 CCN6 CD14 CD160 CD5L CDNF CDSN CEACAM16 CEL CELA1 CELA2A CELA2B CELA3A CELA3B CEMIP CER1 CES4A CES5A CETP CFB CFC1 CFC1B CFD CFH CFHR1 CFHR2 CFHR3 CFHR4 CFHR5 CFI CFP CGA CGB1 CGB2 CGB3 CGB5 CGB7 CGB8 CGREF1 CHAD CHADL CHI3L1 CHI3L2 CHIT1 CHRD CHRDL1 CHRDL2 CHSY1 CILP CILP2 CLCA1 CLCF1 CLEC11A CLEC18A CLEC18B CLEC18C CLEC19A CLEC3A CLEC3B CLPS CLPSL1 CLPSL2 CLU CLUL1 CMA1 CNBD1 CNDP1 CNTN2 COCH COL10A1 COL11A1 COL11A2 COL12A1 COL14A1 COL15A1 COL16A1 COL18A1 COL19A1 COL1A1 COL1A2 COL20A1 COL21A1 COL22A1 COL24A1 COL26A1 COL27A1 COL28A1 COL2A1 COL3A1 COL4A1 COL4A2 COL4A3 COL4A4 COL4A5 COL4A6 COL5A1 COL5A2 COL5A3 COL6A1 COL6A2 COL6A3 COL6A5 COL6A6 COL7A1 COL8A1 COL8A2 COL9A1 COL9A2 COL9A3 COLEC10 COLEC11 COLQ COMP COPA CORT CP CPA1 CPA2 CPA3 CPA4 CPA5 CPA6 CPAMD8 CPB1 CPB2 CPN1 CPN2 CPQ CPXM1 CPXM2 CPZ CR1L CREG1 CREG2 CRH CRHBP CRIPTO CRISP1 CRISP2 CRISP3 CRISPLD1 CRISPLD2 CRLF1 CRP CRTAC1 CRTAP CSF2 CSF3 CSH1 CSH2 CSHL1 CSN1S1 CSN2 CSN3 CST1 CST11 CST2 CST3 CST4 CST5 CST6 CST7 CST8 CST9 CST9L CSTL1 CT55 CTF1 CTHRC1 CTRB1 CTRB2 CTRC CTRL CTSB CTSD CUTA CXCL1 CXCL10 CXCL11 CXCL12 CXCL13 CXCL14 CXCL17 CXCL2 CXCL3 CXCL5 CXCL6 CXCL8 CXCL9 CYB5D2 CYTL1 DAND5 DCD DCN DEFA1 DEFA1B DEFA3 DEFA4 DEFA5 DEFA6 DEFB1 DEFB103A DEFB103B DEFB104A DEFB104B DEFB105A DEFB105B DEFB106A DEFB106B DEFB107A DEFB107B DEFB108B DEFB109B DEFB110 DEFB113 DEFB114 DEFB115 DEFB116 DEFB118 DEFB119 DEFB121 DEFB123 DEFB124 DEFB125 DEFB126 DEFB127 DEFB128 DEFB129 DEFB130A DEFB130B DEFB131A DEFB131B DEFB132 DEFB134 DEFB135 DEFB136 DEFB4A DEFB4B DHH DHRS11 DHRS13 DHRS4L2 DHRS7C DHRSX DIPK2A DIPK2B DKK1 DKK2 DKK3 DKK4 DKKL1 DMBT1 DMKN DMP1 DNASE1 DNASE1L2 DNASE1L3 DPP4 DPP7 DPT DRAXIN DSPP EBI3 ECM1 ECM2 ECRG4 EDDM13 EDDM3A EDDM3B EDIL3 EDN1 EDN2 EDN3 EFEMP1 EFEMP2 EFNA1 EGFL6 EGFL7 EGFL8 EGFLAM ELANE ELN ELSPBP1 EMID1 EMILIN1 EMILIN2 EMILIN3 ENAM ENDOU ENHO ENPP3 ENTPD5 EPCIP EPDR1 EPO EPPIN EPPIN-WFDC6 EPYC ERAP1 ERAP2 ERFE ERVH48-1 ESM1 EYS F10 F11 F12 F13A1 F13B F2 F5 F7 F8 F9 FAM177A1 FAM180A FAM180B FAM20A FAM20C FAM24A FAM3C FAP FBLN1 FBLN2 FBLN5 FBLN7 FBN1 FBN2 FBN3 FCGBP FCN1 FCN2 FCN3 FDCSP FETUB FGA FGB FGF1 FGF10 FGF16 FGF17 FGF18 FGF19 FGF2 FGF20 FGF21 FGF22 FGF23 FGF3 FGF4 FGF5 FGF6 FGF7 FGF8 FGF9 FGFBP1 FGFBP2 FGFBP3 FGG FGL1 FGL2 FMOD FN1 FNDC1 FNDC7 FOLR3 FREM1 FREM3 FRZB FSHB FST FSTL1 FSTL3 FSTL4 FSTL5 FTCDNL1 FUCA2 GAL GALP GAS6 GASK1A GAST GATD1 GC GCG GDF1 GDF10 GDF11 GDF15 GDF2 GDF3 GDF5 GDF6 GDF7 GDF9 GDNF GFER GFOD1 GFOD2 GH1 GH2 GHRH GHRL GIP GKN1 GKN2 GLB1L GLB1L2 GLDN GLIPR1L1 GLT1D1 GLTPD2 GNLY GNRH1 GNRH2 GPHA2 GPHB5 GPLD1 GPR15LG GPX1 GPX3 GPX5 GPX6 GPX7 GREM1 GREM2 GRN GRP GSN GUCA2A GUCA2B GZMA GZMB GZMH GZMK GZMM HABP2 HAMP HAPLN1 HAPLN2 HAPLN4 HCRT HDGF HGF HGFAC HHIPL1 HHIPL2 HHLA1 HMCN1 HMCN2 HMGB1 HMGB2 HMSD HP HPR HPSE HPSE2 HPX HRG HSPG2 HTN1 HTN3 HTRA1 HTRA3 HTRA4 HYAL1 HYAL3 IAPP IBSP IDE IFI35 IFNA1 IFNA10 IFNA13 IFNA14 IFNA16 IFNA17 IFNA2 IFNA21 IFNA4 IFNA5 IFNA6 IFNA7 IFNA8 IFNB1 IFNE IFNG IFNK IFNL1 IFNL2 IFNL3 IFNL4 IFNW1 IGF1 IGFBP1 IGFBP2 IGFBP3 IGFBP4 IGFBP5 IGFBP6 IGFBP7 IGFBPL1 IGFL1 IGFL2 IGFL3 IGFL4 IGIP IGLL1 IGLL5 IGLON5 IGSF10 IHH IL10 IL11 IL12B IL13 IL15 IL16 IL17A IL17B IL17C IL17D IL17F IL18 IL18BP IL19 IL1A IL1B IL1RN IL2 IL20 IL21 IL22 IL22RA2 IL23A IL24 IL25 IL26 IL27 IL3 IL31 IL32 IL33 IL34 IL36A IL36B IL36G IL36RN IL37 IL38 IL4 IL40 IL4I1 IL5 IL7 IL9 IMPG1 INHA INHBA INHBB INHBC INHBE INS INS-IGF2 INSL3 INSL4 INSL5 INSL6 ISG15 ISLR ISM1 ISM2 ITGBL1 ITIH1 ITIH2 ITIH3 ITIH4 ITIH5 ITIH6 ITLN1 ITLN2 IZUMO4 JCHAIN KAZALD1 KCP KERA KIR2DS4 KISS1 KLK1 KLK10 KLK11 KLK12 KLK13 KLK14 KLK15 KLK2 KLK3 KLK4 KLK5 KLK6 KLK7 KLK8 KLK9 KLKB1 KNG1 KRT10 KRTDAP LACRT LAD1 LAIR2 LALBA LAMA1 LAMA2 LAMA3 LAMA4 LAMA5 LAMB1 LAMB2 LAMB3 LAMB4 LAMC1 LAMC2 LAMC3 LBP LCAT LCN1 LCN10 LCN12 LCN15 LCN2 LCN6 LCN8 LCN9 LDLRAD2 LEAP2 LECT2 LEFTY1 LEFTY2 LEP LGALS1 LGALS3 LGALS3BP LGALS9 LGI1 LGI2 LGI3 LGI4 LHB LIF LIPC LIPF LIPG LIPH LIPI LIPK LIPM LIPN LOC102723407 LOC102724971 LOX LOXL1 LOXL2 LOXL3 LOXL4 LPA LPL LPO LRCOL1 LRG1 LRRC17 LTA LTBP1 LTBP2 LTBP3 LTBP4 LTF LUM LUZP2 LY6G5B LY86 LY96 LYG1 LYG2 LYPD6 LYPD8 LYZ LYZL4 LYZL6 MAMDC2 MAN2B2 MANF MAPT MASP1 MASP2 MATN1 MATN2 MATN3 MATN4 MBL2 MDK MEGF6 MEPE METRN METRNL METTL24 MFAP2 MFAP4 MFAP5 MFGE8 MGAT4A MGP MIA MIF MISO1 MLN MMP1 MMP10 MMP11 MMP12 MMP13 MMP17 MMP19 MMP2 MMP20 MMP21 MMP25 MMP26 MMP28 MMP3 MMP7 MMP8 MMP9 MMRN1 MMRN2 MSMP MST1 MSTN MTCL2 MUC20 MUC5AC MUC5B MUC6 MUC7 MUCL1 MXRA5 MXRA7 MYDGF MYOC MZB1 NAMPT NAPSA NAXE NBL1 NCAN NDNF NDP NELL1 NENF NGF NHLRC3 NICOL1 NID1 NID2 NMB NMI NMS NMU NODAL NOG NOTCH2NLA NOTCH2NLB NOTCH2NLC NOTUM NPB NPC2 NPFF NPNT NPPA NPPB NPPC NPS NPTX1 NPTX2 NPVF NPW NPY NRN1L NRTN NT5DC3 NTF3 NTF4 NTN1 NTN3 NTN4 NTN5 NTS NUCB1 NUCB2 NXPE3 NXPE4 NXPH1 NXPH2 NXPH3 NXPH4 OAF OBP2A OBP2B OC90 ODAPH OGN OIT3 OLFM1 OLFM2 OLFM3 OLFM4 OLFML1 OLFML2A OLFML2B OLFML3 OMD OOSP2 OOSP3 OOSP4A OOSP4B OPRPN OPTC ORM1 ORM2 OSM OSTN OTOA OTOG OTOGL OTOL1 OTOR OTOS OVCH1 OVCH2 OVGP1 OXT PAEP PAMR1 PAPLN PAPPA PATE1 PATE2 PATE3 PATE4 PCOLCE PCOLCE2 PCSK1 PCSK1N PCSK2 PCSK6 PCSK9 PCYOX1L PDGFA PDGFB PDGFC PDGFD PDGFRL PDYN PEBP4 PENK PF4 PF4V1 PGA3 PGA4 PGA5 PGC PGF PGLYRP1 PGLYRP3 PGLYRP4 PI15 PI3 PIBF1 PINLYP PIP PKDCC PLA1A PLA2G10 PLA2G12A PLA2G12B PLA2G1B PLA2G2A PLA2G2C PLA2G2D PLA2G2E PLA2G3 PLA2G5 PLA2G7 PLAC1 PLAC9 PLAT PLAU PLG PLGLB1 PLGLB2 PLOD3 PLTP PM20D1 PMCH PNLIP PNLIPRP1 PNLIPRP3 PNOC PODN PODNL1 POLGARF POMC PON1 PON2 PON3 POSTN PPBP PPIA PPIB PPY PRADC1 PRAP1 PRB1 PRB2 PRB3 PRB4 PRELP PRG2 PRG3 PRG4 PRH2 PRL PRLH PROC PROK1 PROK2 PROS1 PROZ PRR27 PRR4 PRSS1 PRSS12 PRSS16 PRSS2 PRSS22 PRSS23 PRSS27 PRSS3 PRSS33 PRSS35 PRSS36 PRSS37 PRSS38 PRSS51 PRSS53 PRSS54 PRSS57 PRSS58 PRTN3 PSAPL1 PSG1 PSG11 PSG2 PSG3 PSG4 PSG5 PSG6 PSG7 PSG8 PSORS1C2 PSPN PTGDS PTH PTH2 PTHLH PTN PTX3 PTX4 PYY PZP QPCT QRFP R3HDML RARRES2 RBP3 RBP4 REG1A REG1B REG3A REG3G REG4 RELN REN RETN RETNLB RGMA RLN1 RLN2 RLN3 RNASE1 RNASE10 RNASE11 RNASE12 RNASE13 RNASE2 RNASE3 RNASE4 RNASE6 RNASE7 RNASE8 RNASE9 RNASET2 RNLS RNPEP RPTN RS1 RSPO1 RSPO2 RSPO3 RSPO4 RSPRY1 S100A12 S100A13 S100A4 S100A7 S100A8 S100A9 SAA1 SAA2 SAA4 SBSN SBSPON SCG2 SCG3 SCG5 SCGB1A1 SCGB1C1 SCGB1C2 SCGB1D1 SCGB1D2 SCGB1D4 SCGB2A1 SCGB2A2 SCGB2B2 SCGB3A1 SCGB3A2 SCPEP1 SCRG1 SCT SCUBE1 SCUBE2 SCUBE3 SEMA3A SEMA3B SEMA3C SEMA3D SEMA3E SEMA3F SEMA3G SEMG1 SEMG2 SERPINA1 SERPINA11 SERPINA12 SERPINA3 SERPINA4 SERPINA5 SERPINA6 SERPINA7 SERPINA9 SERPINB1 SERPINC1 SERPIND1 SERPINE1 SERPINE2 SERPINE3 SERPINF1 SERPINF2 SERPING1 SERPINI1 SERPINI2 SFN SFRP1 SFRP2 SFRP4 SFRP5 SFTA2 SFTPA1 SFTPA2 SFTPB SFTPC SFTPD SHBG SHE SIRPD SLIT1 SLIT3 SLPI SLURP1 SLURP2 SMIM31 SMOC1 SMOC2 SMPD1 SMPDL3A SMPDL3B SMR3A SMR3B SNED1 SOD3 SOFU1 SOST SOSTDC1 SPACA5 SPACA5B SPACA7 SPAG11A SPAG11B SPARC SPARCL1 SPATA20 SPESP1 SPINK1 SPINK13 SPINK14 SPINK2 SPINK4 SPINK5 SPINK6 SPINK7 SPINK8 SPINK9 SPINT3 SPINT4 SPMIP8 SPOCK1 SPOCK2 SPOCK3 SPON1 SPON2 SPP1 SPP2 SPRR2A SPX SRGN SRPX SRPX2 SSC4D SSC5D SST ST6GAL1 STATH STC1 STC2 SVBP TAC1 TAC3 TAC4 TAFA1 TAFA3 TAFA4 TAFA5 TCN1 TCN2 TF TFF1 TFF2 TFF3 TFPI TFPI2 TG TGFB1 TGFB2 TGFB3 TGFBI TGM2 THBS1 THBS2 THBS3 THBS4 THEM6 THNSL2 THPO THSD4 TIMP1 TIMP2 TIMP3 TIMP4 TINAG TINAGL1 TLL1 TLL2 TNC TNF TNFAIP6 TNFRSF11B TNFRSF6B TNFSF12 TNFSF13 TNFSF15 TNN TNR TNXB TOR2A TPSAB1 TPSB2 TRH TSHB TSKU TSLP TSPEAR TTC9B TTR TUFT1 TULP2 TWSG1 UCMA UCN UCN2 UCN3 UTS2 UTS2B VASH1 VASH2 VCAN VEGFA VEGFB VEGFC VEGFD VGF VIP VIT VMO1 VSTM2A VSTM2L VTN VWA1 VWA2 VWA3A VWA5B1 VWA7 VWC2 VWC2L VWCE VWDE VWF WDR25 WFDC1 WFDC10A WFDC10B WFDC11 WFDC12 WFDC13 WFDC2 WFDC3 WFDC5 WFDC6 WFDC8 WFDC9 WFIKKN1 WFIKKN2 WIF1 WNT1 WNT10B WNT11 WNT16 WNT2 WNT3 WNT3A WNT5A WNT5B WNT6 WNT7A WNT7B WNT8A WNT8B WNT9A WNT9B XCL1 XCL2 XYLT1 XYLT2 ZBED3 ZG16 ZG16B ZPBP ZPBP2
